Source: Rummagene, which extracts columns of genes from supplementary tables. Genes are given as human symbols even where the study used another organism, and not in the table's order.

Genes (5): CASP3 CCND1 IL6 MYC DFFA
Column: 1471-2121-15-30-S13.xlsx-Sheet1-Unnamed_2
Caption: S2. Select target genes from each pathway identified were validated by qRT-PCR (Additional file **13**)  Additional file 13: Table S3Validation of select targets from pathways identified in gene ontology analysis with SYBR green qRT-PCR. Values for each target gene tested are reported as signal normalized to the vehicle control and to the E66D control as follows: (MXD3-4-OHT/MXD3-Vehicle)/(E66D-4-OHT/E66D-Vehicle)  Click here for file

Paper: PMC4226952
